Paper: PMC7255475
Gene lists read by software from the paper's tables and supplementary files (Rummagene). Names were converted to human gene symbols, whatever the organism studied; row order is not kept.

Column: ijmm-46-01-0252.nxml--Gene
Caption: testis-specific transcript, Y-linked 13 (TTTY13) were finally identified in the training dataset (Fig. 3; **Table I**)  Genes and lncRNAs involved in the optimal combinationsALDH7A1C8orf48CYTL1HSP90AA1IVDPDE3APNMA2SAMSN1TRIP13ZNF878ATXN8OSBCYRN1FAM138DHCG11MIR155HGTTTY13
Genes (10): ALDH7A1, C8orf48, CYTL1, HSP90AA1, IVD, PDE3A, PNMA2, SAMSN1, TRIP13, ZNF878
